Paper: PMC3091682
Source: Rummagene, which extracts columns of genes from supplementary tables. Genes are given as human symbols even where the study used another organism, and not in the table's order.

Column: 1471-2164-11-533-S6.XLS-corr_gse6956_akt2_csv-Target
Caption: two distinct datasets in different malignancies (Figure 2, additional file 4 and additional file **6**)  Additional file 6Additional file 6 contains correlation data from which Figure 2 and additional file 4 have been generated. For both pathways, hosts and their predicted targets as well as correlation and p-value are provided  Click here for file
Genes (39): RB1 CCND1 EGFR KRAS PDGFA TGFA MAP2K1 FGFR1 GRB2 AKT2 PDPK1 IGF1 PDGFRA E2F3 AR PIK3CG FOXO1 PTEN CDKN1A SRD5A2 CTNNB1 CREB5 FOXO3 E2F1 RXRA PIK3R3 PIK3R1 AKT3 MDM2 NRAS BCL2 SRD5A1 PDGFD RAF1 CCNE2 CDK6 PDGFRB MAPK1 CHUK
